Gene lists read by software from the paper's tables and supplementary files (Rummagene). Names were converted to human gene symbols, whatever the organism studied; row order is not kept.

Genes (5): TFAP2D, NEDD4L, NGEF, ZFP64, TNRC6C
Column: 41380_2025_3237_MOESM1_ESM.pdf-0-Ensembl_ID; 41380_2025_3237_MOESM1_ESM.pdf-0-HGNC_symbol

Genes (6): SCG3, ZNF821, RASD1, FANCL, AVL9, ARB2A
Column: 41380_2025_3237_MOESM1_ESM.pdf-2-Ensembl_ID; 41380_2025_3237_MOESM1_ESM.pdf-2-HGNC_symbol

Genes (7): C2orf69, XKR6, GRM8, NEGR1, FAM131A, NR2F1, SCN3A
Column: 41380_2025_3237_MOESM1_ESM.pdf-8-Ensembl_ID; 41380_2025_3237_MOESM1_ESM.pdf-8-HGNC_symbol

Genes (48): NR2F1, GATAD2B, XKR6, CNTFR, SP5, GRM8, SLC16A7, SEMA6D, NEDD4L, RGS6, SHTN1, SCAMP1, NGEF, SCN3A, SLC39A8, SCG3, ITM2C, TIMM13, C2orf69, TNRC6C, CAMKMT, EP300, CDC42BPA, ARB2A, NEGR1, NPEPPS, AVL9, COL20A1, SLC43A3, RASD1, ZNF821, BRINP1, CDH13, RANBP1, ZFP64, FAM131A, EFNA5, MGAT4C, LGALSL, DDAH2, NCAN, CABLES1, DTNA, FANCL, STAG1, TENM2, EYS, TFAP2D
Column: 41380_2025_3237_MOESM2_ESM.xlsx-2_Lead_SNPs-Unnamed_15

Paper: PMC12602337
